Gene lists read by software from the paper's tables and supplementary files (Rummagene). Names were converted to human gene symbols, whatever the organism studied; row order is not kept.

Genes (9): CCND1, CREBBP, TP53, FBXW7, TRAF3, KMT2D, KMT2C, NOTCH2, PIK3CD
Column: 41698_2025_Article_988.nxml-Table_2-Gene

Paper: PMC12162864
